Paper: PMC11939284
Source: Rummagene, which extracts columns of genes from supplementary tables. Genes are given as human symbols even where the study used another organism, and not in the table's order.

Column: behavsci-15-00387.nxml-Table_1-Coding; behavsci-15-00387.nxml-Table_5-Items
Genes (13): SP2 SP1 MAPK8IP2 SP4 SP7 CPB2 SP9 MAPK8IP1 SP8 SP6 SP5 SP3 CPB1
